Paper: PMC13592696 (part 1 of 9)
Source: Rummagene, which extracts columns of genes from supplementary tables. Genes are given as human symbols even where the study used another organism, and not in the table's order.

Column: pntd.0014593.s002.xlsx-OROV1_0_1_UP-Unnamed_0; pntd.0014593.s002.xlsx-OROV1_0_1_UP-symbol; pntd.0014593.s005.xlsx-MOI_0_1_UP-Common
Genes (18): RIGI, IFIT5, HELZ2, OAS3, MX1, OAS1, PARP9, IFIT3, DDX60, HSH2D, IFI27, IFIT2, ISG15, DTX3L, OAS2, IFI6, IFIT1, IFIH1

Column: pntd.0014593.s002.xlsx-OROV2_0_1_UP-Unnamed_0; pntd.0014593.s002.xlsx-OROV2_0_1_UP-symbol
Genes (26): IFI27, SP100, CCL5, OAS2, IRF9, DTX3L, OAS1, PARP9, IFIT3, PARP12, PLSCR1, IFIT2, XAF1, ISG15, PARP14, DDX60, IFI6, IFIT5, OAS3, HELZ2, RIGI, IFIT1, MX1, ZC3HAV1, IFIH1, HSH2D

Column: pntd.0014593.s002.xlsx-OROV1_1_0_UP-Unnamed_0
Genes (1124): RNF212B, CCDC17, ATP6V0A2, HLA-DMB, TMEM150A, RAB40AL, CCNP, HEXB, HSD17B1, TTC21A, CHST7, DPP7, NPIPA9, FBXW8, FBXL18, SAP30BP, MAGT1, NADSYN1, RAB6B, COL7A1, SIPA1L3, BMP2, CA14, BOLA3, ANGEL1, SLC13A3, NOMO2, TRIM66, SLC26A7, SUGP1, STK38, RPAP2, PDE4C, BANP, FBN1, PHRF1, ADAMTS7, CEL, ATG16L1, FBXW7, TSNAXIP1, EPB41L5, LCAT, MRPS6, EPS8L2, SLC27A4, ZNF35, ITGB1BP2, SP100, PSME3, RNF213, ECE1, OAS2, TNFRSF12A, RC3H1, LGALS9, TMEM52B, AIFM2, RNF123, TTL, B3GAT3, TRIM22, COTL1, CHI3L2, FNDC8, HMOX2, NPR2, NEXN, TG, FAM111A, NPIPA8, TECTA, FRMD3, DZIP3, CPSF4L, TAF1C, MLEC, CARD14, SMG6, ACADVL, PRKCA, DDR2, TCIRG1, TOB1, KLLN, APOLTP, STRIP2, GCNT3, LIME1, NPIPB6, USP6, GGT7, H3C15, MTNAP1, ALS2, LIN52, STAT3, NEIL1, PFKFB2, NOC2L, CCL5, CARS2, ADCK5, HGSNAT, MYO15B, INF2, CMC2, SPTY2D1, CSRNP2, TMEM181, PPP1R12C, CDHR5, PLPP5, SBF1, TECPR2, UCK1, COL5A1, ZYX, E2F7, GASK1B, DYRK4, ARHGEF28, RASGRP3, MGRN1, GOLGA6A, HEG1, SNAPC4, RELT, SLC52A2, HIP1R, PLCD4, GNS, SENP5, PMAIP1, SAMHD1, RIPK1, RIC8B, TMEM229B, IL16, ABCD1, KCNJ6, STX3, KLHL31, ZDHHC7, PTCH2, TUBG1, PSTPIP2, NOXO1, LDB1, EPHX1, SYNM, PIDD1, NISCH, H2AC11, ZNF276, COMMD1, PHYH, PLSCR1, ASCC3, LTB4R2, PSME2, PCDH19, VASN, LRIG1, MOV10, HEATR5A, FAT1, PABPC1L, GCNA, PPP6R2, LMBRD2, DDAH1, CEACAM1, AKAP17A, NIM1K, TRIM73, LEAP2, SCNN1D, MAPK13, WDPCP, COLEC11, CBFB, SYTL2, C4A, YBX1, RHBDD2, QRICH2, RIN1, HFE, KCNS1, RBM33, LAT2, RGPD1, CD109, NPR3, GDF7, TMEM144, GDF5, KCNJ15, FRMD8, GAK, SPOUT1, C1S, PGP, ZC2HC1C, P4HA3, CTTN, ZNF682, SLC25A25, DCST2, LRRC57, DHX58, DYNC1LI2, BST2, ADAMTS13, ELL, EPPK1, NOMO3, QSOX2, GUCA1B, TIMP2, PITHD1, ESR2, ABCC1, HDAC4, NLRP12, KLHL3, TNFRSF10C, ZDHHC14, SLC25A34, NLRC4, CNN2, USP18, LSR, DDX60, ITGA1, KCND1, STAT1, UBE2L6, TRIO, ADCY6, SOX15, DNAJC3, CMPK2, LRRC37A3, KDM4D, MASP2, FAM120B, RGPD2, GPCPD1, TEKT2, WDR37, DNAI4, COQ10B, PCDHB5, SCRIB, RGL4, SPTBN2, GPR137C, POLH, RSRP1, DESI1, AGAP9, CTSK, NOMO1, JUN, REM2, ATAD3B, C1orf162, CERS5, AGRN, MAP1S, PASK, ANXA4, ZNF425, FBXO48, BCAR1, SLC2A13, DDX19A, RASA4, ADCY5, GNG13, AHNAK2, LTB4R, SP110, ATP9A, TMEM259, FAM171B, NBPF4, DTX3L, CYP27A1, KIAA1614, SDF4, ULK2, FANCA, POMT1, PLEKHM2, H3C12, SHISA4, LOX, BOP1, CFAP70, SZT2, FBXL17, DIP2A, CFP, PM20D2, CYP1A1, UCKL1, AHI1, CRY2, PPP2R3B, ATP13A3, TIGAR, GPATCH2L, TRAPPC9, SLC4A11, ZNF547, LYST, DNAJB11, OVCH2, ERMARD, NPIPA5, HERC2, PXK, LIMD1, IMMP2L, ACTG1, ZNF774, CLEC16A, SH2D5, NAPB, GOLT1A, NME2, GOLGA8O, NAIP, GPX3, TEX29, FAP, TYW5, ZNF846, GUSB, CLCN7, SETD1B, MGAT4B, PAQR6, NUTM2F, KIF26B, PKN1, GINS4, NT5DC2, CASS4, CSTF3, CLEC3A, NFASC, XPNPEP3, ENO4, DENND4B, MORC2, PLCXD2, KIAA0513, POU4F1, IMPG2, PGAM2, ALKAL2, LETM1, CRY1, IGSF1, RWDD2B, SUSD6, SLC41A1, PDZK1, DNAAF9, WDR7, LRRC14, CAMTA2, TMEM175, PLPBP, ITFG1, CABLES2, MYO15A, WDR62, AOC3, ZNF557, SPATS2L, CCNL2, OAS3, XPC, CPSF1, CRELD2, NPLOC4, ZNF654, SIK3, NOP2, IFIT3, CCDC116, PLCG2, H4C15, ATG16L2, GGACT, ADAT1, GUCY2C, MIB2, MYL9, ZSWIM8, RHOF, PHLDA1, ARHGAP26, SGPP2, DCAF4L1, NPIPA1, LAD1, TAP2, UBAP1L, ACTN1, PMS1, TELO2, HYI, GGT1, IFIT1, CNGA4, ELMOD3, OGFRL1, GRID2, PLEKHM1, SPG7, KCTD13, C2orf92, UBE2G2, ABHD3, CENPV, DLX2, SRGAP3, EHMT1, ADPRHL1, SCFD1, MSTN, MRI1, ERP44, ACHE, KIF1C, LIG4, GOLGA8Q, RABL2A, PIP4K2C, KMO, ZNF707, WNK4, IRF9, IRF7, STAT2, ANKFY1, OSBPL3, NAAA, AKAP8L, IFITM3, SLC15A2, BOC, BUD23, CHFR, TAF3, TTC7A, VAMP5, BCO2, IRAK4, SLC12A4, TXNRD2, DRD4, MED15, WDR31, PGAP6, PCDHB12, VARS2, SLC25A18, BAZ1A, YBX3, TIAM2, CLPTM1L, WHAMM, GET4, TMPRSS5, WHRN, ANKLE1, SYNE4, ATXN7L1, PLCB3, KAT2A, IFIT5, SLC22A13, RRBP1, SLX4, SIL1, BTBD19, UBA7, PKD1L3, CHN1, PCYOX1L, COG1, APPBP2, TGFB2, GBP1, RTL10, COL5A2, PLGLB1, ISG20, ALDH8A1, SPSB2, PIK3R3, SPPL2B, TRIM35, BLOC1S2, IQCN, BICDL1, HAUS5, ASB16, LRRC8C, PLGLB2, VCL, IFIT2, RETSAT, PYGM, KLHDC4, CIDEB, FAM151B, SPDYE10, BMP8B, IMPG1, TFPI2, FAM193B, UCN, CYP26B1, RAPSN, H2BC18, IL23A, RAB22A, BRI3BP, IFI6, RAPGEFL1, PCDHGC4, NSUN6, GPAA1, ADAM11, COL27A1, ADAMTSL4, GABRQ, MORC4, CLN8, GGA3, QTMAN, MAPK8IP2, RPS6KL1, TTC13, DDX60L, UGGT2, HELZ2, CTSZ, SGSH, IRGQ, NRDC, RNF216, NDUFAF1, PITPNM1, APOL2, CCDC93, NUP93, MYL12A, DEF8, ZC3H18, CARD10, TCEAL3, RIT1, TLDC2, OSBP2, CABIN1, FBLL1, SAMD9, MROH1, LOC102723451, ADAM32, FLNA, IRF1, CEP170B, DUSP14, ATP2A1, EOGT, B2M, B4GALT7, HERC5, AGO3, BNC2, ATP13A1, CBARP, C2orf76, GRIN3B, RBM6, ACSL5, DGKQ, KRABD5, CLDN9, TSC2, KRCC1, ATG4B, LGR5, PRMT7, PLXNA3, FAM193A, RIGI, POLQ, TONSL, PIEZO1, FRZB, SERPINI1, PSMB8, HSPA2, PARP14, DNAI3, ATR, GOLGA8N, AP4E1, RGL3, HEXIM1, PGRMC1, APOL1, POPDC1, UEVLD, IPO13, SERTAD1, NPIPB11, TRIM3, RAB42, ESPN, LY6E, MICAL3, CHTF18, CPT2, MCAM, RNF208, REC8, ATAD3A, PLEKHO1, EI24, GRIPAP1, CNBD2, SPOCD1, TIMM23B, AK3, SMPD1, H2BC5, PEA15, FBXW4, CDC42BPA, TLCD2, LAMP3, CTU2, DNAH17, ZNF598, ZNF800, KRT17, PTPRM, IVD, NUP188, DNAJC1, STARD8, FARSB, DHX29, TAF12, ATP6V1E1, SNTB2, SIPA1L1, STARD9, HYOU1, PCSK7, TTLL3, TMEM45A, HOMER2, JAM2, TEP1, CFLAR, ZNF816, CFAP53, PGAM5, PCDHGC5, CHRNA10, SLC35D2, DNAJC25, ZNF721, FCHO2, MAN2B1, SLF2, NAPA, NXF1, TRIM26, ZC3H12C, TPCN1, ADRA2A, NDOR1, P4HA2, AGAP6, MCC, NBPF6, MPC1, GNL2, TMEM120B, ZNF25, CFAP44, MYCBPAP, TLCD1, GP1BA, MYO6, TMEM129, ARHGEF17, ACTN4, CASP7, ORAI2, CYCS, DDN, SLC25A28, CLEC2D, LRCOL1, MAPT, LARGE1, CELF2, ZNF354A, OSTM1, CYP2D6, ULK3, IFIH1, GAA, LGI4, FAM76A, PYGB, NSF, CATSPERG, WSB1, ANKRD65, CST3, BDNF, SERINC2, RFTN2, EIF2B3, CHRNA7, MORN1, UBAP2, KCNH1, SLC15A3, RBM45, NNAT, NPIPA7, H3C14, CLIP3, SCRN1, FBXO10, DHRS11, BATF2, LRRC17, VWCE, IGSF10, ASL, FERMT2, CCDC28B, TYK2, NSG2, H4C8, EIF4G3, STK36, ABHD15, CD160, CLCN4, ARL16, DNASE1L1, MCM8, OTUD3, GPR143, IFI35, NINL, MPV17L2, LMF2, PARP12, PYROXD2, DCHS1, GOLGA8R, AMN, APOLD1, LSMEM1, CLSTN2, ANXA2R, HBEGF, GADD45A, EIF2AK2, H2BC6, ATP6V0B, TSPEAR, SPRED3, CMTR1, DISC1, RNF24, ARR3, SFN, GAMT, GALNT11, NEURL4, NRBP2, LRRC41, TMEM191B, ZFYVE27, CYP2C9, FAM222A, CCS, KLHDC7A, PTAFR, ATE1, HTT, SLC18A2, ABCA7, TNXB, TSSK6, PUSL1, THAP12, ISG15, C4B, INTS11, WDR27, CDC42EP3, ACAP3, DENND1A, NPIPB9, PAPPA2, DHX30, IFITM1, GNMT, ABCC2, JMJD8, SELPLG, SOCS1, PRADC1, PDLIM7, OXTR, GRIN2C, SPIDR, MELTF, SHROOM1, TNK1, VPS53, TGM2, DNASE1, OPN3, GOLM1, DUS1L, BICD2, WTIP, PDIA4, TAP1, HSPA4L, MAP4K1, ELAPOR1, KLHL18, ALOX12, ATP6V1D, ZC3H12D, TRIM74, CUL9, TP53I3, NFKBIZ, USP15, MAST2, TMEM192, PRDM2, ZNF596, MAPK8IP3, NBEAL2, FDXR, EIF2S1, SLC9A1, PSPN, TPM2, ATP6V0D1, RANBP10, PIK3IP1, GOLGA6D, ABCC10, SPON1, CYSRT1, FLCN, TDRD7, CTNNAL1, ZC3HAV1, RFT1, KLHL26, NDUFAF3, MCCC2, TP53INP2, SNX29, TNFSF13B, MSANTD1, C11orf24, SURF1, TMEM236, TAPBPL, ZNF367, CLEC18C, TMEM179B, CRAMP1, ZNF337, C12orf75, C22orf23, HYPK, UVSSA, ARK2N, LARP4, GPRASP2, CAPN12, RC3H2, SOCS4, NOLC1, LDLRAD4, OAS1, PSMC3IP, MTOR, RSAD2, UQCRHL, DAPP1, AOC2, DBNL, PML, GLIPR2, PGBD4, KPNA4, H4C14, MAPK1, CRYGS, RGS5, SEC31B, SNX19, GABRE, ERI2, LACC1, ADGRB2, HSD3B7, INAFM2, USP50, KATNIP, APLF, CSNK1G1, ARMH1, DNAH10, CUL7, FBF1, KCNV2, AVIL, PLAU, GALNT10, TERF2, CORIN, EIF5B, DDX51, KCTD5, DDIAS, TMEM50B, GBX2, LBX2, HCLS1, C1orf216, CCDC13, PLXNB1, EPHX3, CENATAC, FOSL1, CACNB2, MYBL1, APOA1, ITGA9, LGALS3BP, PTK2B, DLG4, HIGD1A, GPR3, TMC1, PCDH17, MAN2C1, GP6, MIGA2, IFI27, TRIM25, DACT1, HSPH1, KCTD16, IGDCC4, TAOK2, AGAP4, LNX2, E4F1, ARFGAP1, LRRN2, SPRING1, FAM234A, GTPBP4, HERC6, DMPK, FLII, ZNF83, CCN1, PACS2, HSH2D, PSMD6, DRC1, ZNFX1, CDH24, SLC25A22, TRMT9B, PROX2, SAXO4, MYH7B, KCNC3, CCDC92, LLPH, PARP9, SNORC, POLR2A, RASA4B, CRACR2B, SDHA, ZNF513, CLEC18B, D2HGDH, ZSWIM9, LRRC24, MARVELD3, IFI16, DMWD, FGF7, NPIPA6, IL13RA1, UXS1, NEU1, DYNLT4, VPS16, TBC1D13, HECTD4, PSMD1, SS18L1, LRP10, GOLGA1, GPHN, KIAA2013, SLC12A7, ADPGK, TUFT1, ZBTB43, SLC22A1, DNAJB2, B4GALT4, CDC42BPB, GFOD1, AMMECR1, GOLGA6B, ZNF730, XAF1, CLEC18A, SPTBN5, CUX1, DRP2, PARP10, MEGF6, WAS, TRANK1, GNA11, HIC1, SEC61A2, MAP1A, L3MBTL1, ANAPC5, INTS15, JPH2, KCNA7, CSRP1, USP49, NPW, THSD1, DCUN1D2, TMEM191C, PRRT3, SLC25A33, LTBP2, RHOBTB2, RECQL4, TCP11L1, PPP1R37, USP45, MYH3, LMO7, PCNX3, PNPT1, NUAK2, UNC79, CDK5R1, CALML6, RILPL1, MX1, DNHD1, BTG2, LAMP1, TTYH1, LRRN4, TNFRSF13C, CDK11A, TBX19, KLF7, APLP1, ABCF2, ELOVL3, MICALL2, TAF13, CENPT, MLXIP, SLC9A5, SGK2, CARD9, CFAP43, TAPBP, RSU1, BRICD5, LETM2, PGS1, TUBGCP6

Column: pntd.0014593.s002.xlsx-OROV1_1_0_UP-symbol
Genes (1139): MASP2, MT-ND4L, MORN1, PSME3, ANKRD65, MTNAP1, ACHE, DDX19A, ABCC2, NAIP, C4B, QSOX2, NPIPA6, ZNF846, HMOX2, PLCD4, NBPF6, DDX51, MAPK8IP2, CHRNA10, ADAMTS13, AOC3, GAA, CDC42EP3, ZNF800, PYGB, DACT1, ADAT1, PLGLB1, KCNC3, LRIG1, FDXR, CFAP43, ESR2, OGFRL1, PPP6R2, TNK1, INTS15, TIAM2, SERTAD1, IQCN, NT5DC2, ANGEL1, POMT1, ATP6V0D1, IVD, ZNF547, STARD8, ITFG1, OAS1, HIP1R, MIGA2, KIAA2013, COL5A2, WAS, ULK3, GOLGA8Q, LBX2, RAB6B, IGSF10, WDR7, TMEM229B, TMEM192, ITGA9, NEURL4, NINL, BOLA3, SLC27A4, CA14, ABCD1, LAMP1, NPIPB9, CRAMP1, AKAP8L, POLQ, SLC12A4, KCNJ15, RFTN2, LAMP3, ZYX, DHX58, CIDEB, APOL2, HSPH1, RGPD1, FAM171B, GABRE, CYP2C9, IMPG1, SIPA1L1, TTC21A, BDNF, ZC3H18, PLPBP, APOL1, ACTN1, ATXN7L1, CFAP44, ATP6V1E1, SPATS2L, HBEGF, CENPT, CCDC28B, SLC12A7, NRBP2, SLF2, ARHGEF17, TAF12, KCNS1, VWCE, GPAA1, LACC1, FRZB, WDPCP, SAMHD1, FERMT2, PRDM2, SLC2A13, ACTN4, PCDHGC4, ATAD3A, TRIM74, AGAP9, VPS16, TERF2, KDM4D, TUBGCP6, NBPF4, CDC42BPB, IRF9, TMEM181, SPTBN5, PDLIM7, LIN52, GOLT1A, TRIM22, E2F7, BICD2, PSME2, BTG2, RETSAT, ZNF707, PYROXD2, NIM1K, ABCA7, DRD4, ATP13A1, CDC42BPA, CNBD2, DDAH1, ESPN, TAP2, DLG4, SNTB2, WNK4, DYNC1LI2, PNPT1, CELF2, RASGRP3, MYO15B, SIK3, GPX3, ABHD15, TRIM73, TMC1, KLHL26, NSUN6, COL27A1, H3C12, GCNA, HGSNAT, DDX60, DIP2A, ITGA1, LGI4, ASCC3, CCNP, TNFRSF13C, DUS1L, CRY1, D2HGDH, ARL16, RAB40AL, AGAP6, GUSB, OSTM1, SLC22A1, LAD1, SLC15A3, SCNN1D, PHYH, IL16, C1S, HYPK, FAM151B, WSB1, TAF13, COLEC11, PCDHGC5, C12orf75, PACS2, ATAD3B, LRRC24, GINS4, LOX, TNFRSF10C, KLHL18, NPW, DPP7, PASK, FAM193B, PDIA4, ANKFY1, MRPS6, NFKBIZ, PPP1R37, NUP93, PAQR6, SLC9A5, TELO2, OXTR, KIF26B, GRIN2C, PTPRM, DZIP3, FAM111A, PLCG2, TTC7A, EIF5B, RFT1, AHNAK2, KCTD13, FBN1, WHRN, EPB41L5, KCTD5, CNGA4, FCHO2, SEC31B, PGAM5, CAMTA2, SPRED3, PHLDA1, JAM2, OSBPL3, B2M, ENO4, NEU1, MEGF6, E4F1, ZC3HAV1, LETM1, ZNF557, TRAPPC9, HOMER2, KCTD16, SAXO4, ERI2, PGS1, TAP1, H4C14, TTL, USP45, ADRA2A, IRAK4, HIGD1A, LRRC41, SHISA4, GPHN, PIEZO1, RPAP2, PGBD4, PTAFR, PPP2R3B, ABCC1, RC3H1, TLCD1, ELL, LMBRD2, MGRN1, SPTY2D1, CLCN4, RNF216, GASK1B, PCYOX1L, SYNE4, GOLGA8O, NUTM2F, CYP27A1, TOB1, FBXW7, IFI6, FANCA, C2orf76, UEVLD, DDR2, ARHGAP26, KRT17, TMEM50B, ZNF367, KLHDC4, MSTN, GLIPR2, NOMO3, H2AC11, CBARP, ZNF774, DHX30, HEXIM1, ZDHHC7, AGAP4, MAP1S, KLF7, TONSL, LAT2, ZNF596, MAPK1, USP15, AGO3, H4C15, KPNA4, LTBP2, CARD14, MARVELD3, MAGT1, HERC6, IL13RA1, GOLM1, SPG7, ARR3, FAP, C4A, SUSD6, IRF1, NPIPB11, ZNF354A, TSPEAR, CALML6, GPR143, HEATR5A, MT-ATP8, PIP4K2C, FBXW8, ELAPOR1, RRBP1, LRRC57, ASPRV1, SFN, PM20D2, NPR3, CMPK2, PRMT7, BCAR1, TMEM259, SMG6, ZNF337, TMPRSS5, KIAA1614, SNORC, FBXO10, CPT2, DNAJB2, IL23A, TRANK1, ZNF598, DLX2, ANXA2R, GGT7, ERMARD, TG, BMP8B, IRGQ, TECPR2, TRIM3, PIK3IP1, ELOVL3, LY6E, EIF4G3, RIPK1, ADPGK, CMTR1, CCDC13, CUX1, PIK3R3, ASB16, PSPN, LRCOL1, RAPSN, CBFB, RTL10, ALOX12, LCAT, STAT3, MT-CO3, RGS5, JUN, DUSP14, GET4, ITGB1BP2, LOC124900193, ADGRB2, HDAC4, RAPGEFL1, TSSK6, APLP1, C1orf162, ZSWIM9, LRRC37A2, NAAA, TPM2, CSRP1, ADPRHL1, RNF212B, CENATAC, RNF208, OTUD3, B3GAT3, KLHDC7A, GBX2, PKN1, TTYH1, PLSCR1, PCDH17, CASP7, MT-ND1, KAT2A, ZNF721, CABLES2, UCKL1, SCFD1, QTMAN, CLEC2D, OAS3, QRICH2, SERPINI1, TEKT2, CPSF4L, CFLAR, YBX1, ATP13A3, LIME1, LSMEM1, GDF7, TUFT1, TXNRD2, DESI1, ISG15, LRRN4, UBAP1L, PARP12, NPIPA9, NDUFAF1, FAM193A, BRI3BP, SYNM, FARSB, MYL12A, CPSF1, LRRN2, MRI1, ZNFX1, NPIPB6, DYNLT4, IFI35, VASN, ACSL5, GAK, SCRN1, SAP30BP, NOXO1, SPTBN2, TBC1D13, PSMD6, VARS2, CHFR, DENND4B, TP53I3, TTC13, TMEM236, ADCY6, AOC2, PTK2B, GOLGA1, SYTL2, CARS2, FBXO48, H2BC18, RGL3, MT-CO1, ALS2, NADSYN1, PABPC1L, DNASE1, CLEC3A, LTB4R2, TMEM52B, SCRIB, TAF3, NNAT, P4HA3, TBX19, RASA4B, EI24, ZBTB43, SLC25A18, AMMECR1, PCDH19, SIL1, CRELD2, GGACT, SDF4, MT-ND6, MORC4, SLC41A1, UBAP2, MCCC2, MAN2C1, USP6, TEX29, HFE, SGK2, NBEAL2, LEAP2, FLCN, STARD9, ABHD3, SHROOM1, CORIN, FBXL17, GNL2, CAPN12, RIGI, NEIL1, ATE1, NLRP12, SP100, GOLGA6B, CYCS, RIC8B, ZNF276, LYST, BRICD5, ZNF513, HERC5, CRACR2B, PITPNM1, STRIP2, RASA4, FLII, RANBP10, PIDD1, MAN2B1, H4C8, GOLGA6D, CDH24, AHI1, SOCS1, RNF24, HSD3B7, HSD17B1, MIB2, TRIM35, AP4E1, RC3H2, CNN2, USP49, CFAP53, BCO2, OVCH2, LRP10, CCNL2, NPIPA7, TGFB2, ATG16L1, PYGM, DNAJC1, ATR, HYOU1, ECE1, CHN1, MORC2, ACADVL, UCK1, MYH7B, CEACAM1, P4HA2, GNMT, CATSPERG, CEL, CLEC18B, PRKCA, CCS, RECQL4, KCNV2, SGSH, DHRS11, WDR37, NME2, HCLS1, REM2, KLHL31, HERC2, SPON1, NFASC, CCDC116, HIC1, DNAJB11, STAT2, APPBP2, GOLGA8R, NAPB, DEF8, AK3, PPP1R12C, NPLOC4, CTTN, CABIN1, MT-CO2, DDX60L, PSMC3IP, TLDC2, PLEKHO1, GPATCH2L, PSMD1, ORAI2, OSBP2, OAS2, SLC18A2, C1orf216, TDRD7, RABL2A, GUCY2C, DNAI4, DNAJC25, CLDN9, ULK2, PCSK7, KCNJ6, SS18L1, NOC2L, B4GALT4, SERINC2, SOCS4, TMEM144, BNC2, CARD9, DISC1, C11orf24, DAPP1, CHI3L2, IFITM1, RAB22A, GPR137C, MYCBPAP, ZC3H12C, CDK11A, JMJD8, TSC2, TRIM66, NPIPA5, SNX29, SDHA, CASS4, CDK5R1, AKAP17A, MPC1, LIG4, SLC26A7, FAT1, CLCN7, GP6, IFI27, DCST2, DCHS1, RHBDD2, NRDC, EHMT1, KIAA0513, MAP1A, GALNT10, ADCK5, LIMD1, CYP2D6, FAM234A, UBE2L6, ANKLE1, UNC79, LRRC17, SLC25A34, TGM2, STK38, CERS5, ACAP3, ATP6V1D, MYL9, LRRC37A3, H2BC5, MT-ATP6, CHST7, GOLGA6A, NPR2, SLC22A13, CYSRT1, FBXW4, GGT1, BMP2, SURF1, EIF2S1, PGRMC1, IMPG2, SLC25A28, PSTPIP2, TMEM45A, GRID2, MCAM, DNHD1, SLC4A11, MED15, PARP10, CFAP70, PLCB3, ASL, GNG13, LGR5, SGPP2, MX1, LETM2, UQCRHL, LTB4R, SPOCD1, CLSTN2, MAP4K1, WDR62, KCND1, DNASE1L1, COG1, CHTF18, PEA15, MAPK13, FRMD3, GFOD1, HSH2D, KLHL3, LMO7, MAPT, MT-CYB, COL5A1, THAP12, TIMM23B, COMMD1, BAZ1A, LNX2, TNXB, IFIH1, COTL1, IFI16, HTT, PGAM2, CSRNP2, DRC1, CYP26B1, IGSF1, PLPP5, SLC52A2, PXK, TIMP2, APOLD1, CCL5, SLC15A2, CARD10, DMPK, PLAU, IFIT5, KCNH1, IFIT2, CCDC92, HELZ2, STX3, PARP14, VPS53, C2orf92, SPSB2, GTPBP4, ELMOD3, DYRK4, DCAF4L1, SAMD9, PLGLB2, TMEM191C, UXS1, PITHD1, DENND1A, SNX19, BST2, NSG2, MAST2, MT-ND2, AMN, GOLGA8N, PLXNA3, IFITM3, PROX2, SP110, DRP2, MOV10, ATG16L2, RNF123, SNAPC4, POU4F1, SH2D5, FLNA, DNAJC3, RIN1, TCIRG1, GUCA1B, PTCH2, PGP, CD109, SRGAP3, POLH, SLC25A33, SMPD1, FBLL1, NPIPA8, CRYGS, GPRASP2, PCNX3, TECTA, LDB1, NLRC4, ADAMTSL4, GP1BA, FGF7, SLC25A22, HSPA2, XPC, TLCD2, IRF7, ARHGEF28, DGKQ, RBM6, ZC2HC1C, ZNF83, MT-ND5, MSANTD1, PFKFB2, SPOUT1, TYK2, APOA1, EIF2AK2, HEG1, FRMD8, ZNF654, MROH1, VCL, MYBL1, GCNT3, TAF1C, FAM222A, CD160, LRRC14, MCC, CSTF3, USP50, ZSWIM8, ZNF35, THSD1, ARMH1, TNFRSF12A, MYH3, CCDC93, HSPA4L, CTU2, CSNK1G1, ADAM11, UBE2G2, NUAK2, ZNF730, NPIPA1, RBM45, ADCY5, PMS1, RAB42, CTNNAL1, MPV17L2, NUP188, DBNL, SZT2, PKD1L3, XPNPEP3, UBA7, BANP, INAFM2, RNF213, ERP44, SEC61A2, BICDL1, MLXIP, BUD23, CHRNA7, GNA11, TNFSF13B, IFIT1, JPH2, TAPBP, BOC, TRIM25, CUL9, KIF1C, RGL4, DCUN1D2, FBXL18, POPDC1, DTX3L, CLPTM1L, CFP, RHOBTB2, CST3, HAUS5, PLEKHM1, SLC9A1, DDIAS, CCDC17, NDOR1, EOGT, KCNA7, BTBD19, NDUFAF3, TMEM191B, SPDYE10, EPHX1, NOMO2, PAPPA2, C22orf23, ANXA4, ATP9A, ABCC10, STK36, DDN, GPCPD1, ADAMTS7, EPPK1, LGALS3BP, EPHX3, RILPL1, ZNF816, WDR31, CLEC18C, TAPBPL, PUSL1, ARFGAP1, GABRQ, TSNAXIP1, AVIL, MT-ND4, EPS8L2, TRMT9B, PGAP6, UGGT2, CTSK, FAM120B, CLEC16A, NOP2, LSR, UVSSA, GRIPAP1, REC8, BLOC1S2, MGAT4B, COL7A1, ZC3H12D, PRRT3, SPIDR, UCN, PCDHB12, HECTD4, PARP9, LOC102723451, IFIT3, AGRN, SUGP1, RIT1, RHOF, ACTG1, KLLN, CDHR5, TIGAR, MICAL3, CYP1A1, TRIM26, SIPA1L3, MCM8, MTOR, AIFM2, RSRP1, IPO13, IGDCC4, ZNF682, TTLL3, KMO, NEXN, PCDHB5, CCN1, BATF2, ABCF2, LARP4, KRABD5, POLR2A, ALDH8A1, GDF5, CMC2, DHX29, SOX15, KATNIP, H2BC6, HEXB, LGALS9, CRY2, MT-ND3, SPRING1, ATP6V0A2, GPR3, NOLC1, FOSL1, PDZK1, NAPA, ATG4B, CENPV, LMF2, GRIN3B, DNAH10, ATP2A1, LARGE1, PHRF1, ZNF425, TMEM129, CTSZ, DNAAF9, PLEKHM2, WDR27, CLN8, PRADC1, H3C14, TCEAL3, LRRC8C, TP53INP2, GNS, MLEC, SELPLG, CUL7, COQ10B, TMEM179B, GAMT, GALNT11, PSMB8, ZDHHC14, APLF, ZFYVE27, YBX3, MYO15A, ATP6V0B, FNDC8, TCP11L1, ADAM32, FBF1, VAMP5, DNAI3, SLX4, GBP1, SLC35D2, ARK2N, CLIP3, H3C15, SETD1B, TPCN1, TEP1, B4GALT7, MYO6, LDLRAD4, LLPH, TYW5, PLCXD2, STAT1, TUBG1, RBM33, BOP1, EIF2B3, NOMO1, CACNB2, RGPD2, INF2, NXF1, SENP5, IMMP2L, SPPL2B, PMAIP1, MELTF, TMEM175, L3MBTL1, RPS6KL1, RSAD2, ALKAL2, GADD45A, MICALL2, SLC13A3, GGA3, INTS11, RWDD2B, KRCC1, TMEM150A, MAPK8IP3, NISCH, XAF1, ZNF25, RELT, TAOK2, SBF1, ISG20, RSU1, ANAPC5, OPN3, CEP170B, TMEM120B, CLEC18A, HLA-DMB, TRIO, HYI, FAM76A, DMWD, NSF, USP18, TFPI2, PLXNB1, PDE4C, SLC25A25, PML, WTIP, WHAMM, DNAH17

Column: pntd.0014593.s002.xlsx-OROV1_1_0_DOWN-Unnamed_0
Genes (816): EFNA1, NUCKS1, EP300, DDIT4, TFAP4, ZNF738, TAF1D, CDC5L, PANK3, TRMO, PABPC4, YEATS4, MKRN3, ANP32E, TIA1, DARS1, WDR48, EGFR, ING3, CAT, SLC11A2, CEBPA, RASGRF1, DLL1, NFIL3, EMP2, ZNF765, CCDC102A, ARHGAP29, NDUFA1, RXRA, GNA12, RAB17, RBM23, KLF5, FUT4, HERPUD1, HJURP, BFAR, TEF, NUSAP1, PHF3, NKAPD1, PRSS16, SRI, INCENP, HNRNPU, PPARG, HDGF, TRIM59, LHFPL6, KDM6B, SMG9, CCNB2, NEURL1, ZNF813, COMTD1, CTDSP2, IARS1, ELF2, TTK, KLHDC3, SREBF1, ASPM, SLC35E2B, TMEM125, RFWD3, DCTN4, SLC2A1, NR2F2, BEST1, HAUS4, IGF2BP1, MYCT1, MPDZ, GMEB1, HIGD2A, RNF44, AKNA, ZFP91, MPST, FADD, B4GALT1, USP22, RASGRF2, ASB8, SPART, CITED2, ZBTB26, ZMYND8, LDHA, AIF1L, SYNE3, BCOR, MSMO1, QPRT, MED1, ZNF740, TRIP10, SPIN1, GALM, PTCHD4, TMEM60, ZFP42, ESPL1, ZSCAN2, ADNP, PPP4R3A, NBPF3, BTG1, OTUD4, HILPDA, ZNF581, SLC6A19, HACL2, RFXAP, KAT5, NAB2, RCC1, HCFC1R1, CSDE1, PEDS1, CTCF, ECHDC2, SIN3A, PBX2, MCRIP2, KNSTRN, ERRFI1, TUBB, ROR2, TGIF1, DNMT3L, RREB1, RAP2C, ELOVL6, CARS1, ARL4C, SLC25A38, SACK1B, SACK1D, KIF11, OGFOD3, CNOT6L, TMEM53, LSM14A, ZNF605, SPAG7, TRAK1, HNRNPDL, MRPS27, KIF12, ST6GALNAC2, ZNF33A, DEPTOR, TRIB3, AFF1, SERPINE1, DOP1B, ENO1, ARF6, JUND, DEPP1, NBPF1, TFDP2, ZNF776, BTF3L4, HMBS, DLG3, ASS1, PMM1, SNX10, SLC40A1, PALM3, FUBP1, TOMM20, RABGGTB, SMNDC1, GOLPH3L, VTCN1, SH3BP5, SLC35H1, ZNF395, SMARCA1, ZNF207, PABPC1, RTKN, ZNF780A, AARS1, JADE1, DDA1, ZNF248, REST, HMGB2, PGD, EXOSC5, IFRD1, RBMX, PYM1, PYCR1, ZBTB33, ANKZF1, TRIM6, CALCOCO2, SCD, LTBP4, RBMXL1, SUV39H1, PLEKHA2, LRRC3, ZNF143, TRIQK, UBC, CRACDL, JRK, SQLE, IDH1, HAVCR1, TOR1AIP2, SHMT2, FUT1, EIF2A, ZBED1, MRPS18B, MCRS1, AASDH, CSRP2, LHFPL2, CNTNAP2, ARHGAP12, UBL4A, GM2A, CDC7, ZMYM3, SNAPC2, CKAP5, LBR, MRFAP1, SYNPO, BTBD3, SKIC3, DNAJB12, THRAP3, ANKRD24, CCNG2, HMGB3, PRP4K, ZNF212, MBTD1, EXPH5, TNIP1, SALL4, KDM3A, BCAT2, CNTRL, MORF4L1, FOS, FHL2, EIF1, CBX1, PAFAH1B2, AURKB, MTPAP, MAP2K6, EDA2R, PLK4, MEX3A, THRA, MAP2K7, LTAP1, CDCA3, CILK1, MDC1, CCDC71, CAB39L, PEF1, RBM47, THSD7A, INSIG1, DAB2IP, CENPA, MCM7, LARP7, PCK2, PHGDH, ZBTB22, FST, MGA, PBX1, MCTS2, ZNF318, FANCE, CERS4, DUSP5, ZNF787, RCC2, ZNF507, HNRNPK, SEMA4C, RNF41, PSAT1, EFHD1, PRR9, BBIP1, NCAPD2, NONO, ACVR2B, GJB7, PUM1, KIAA1143, MAZ, LMNB1, NDUFS2, PWP1, GRB10, PDK1, ATF4, BNIP3L, GSE1, SNX13, FUT8, EMSY, APH1B, HNRNPA1L3, PPP2R5A, HNRNPA1L2, MOB3A, DENND5A, MTUS1, SREBF2, CRYBA2, DENND4C, MACO1, TECR, PFKFB4, FNBP1L, LDLR, KHDRBS1, CPZ, ZNRF1, DDB1, GDF6, DCAF16, LMO4, TXNRD1, BARD1, RGS3, SRSF3, PIM1, PCDHGB1, MEAK7, HNRNPUL1, LPIN1, EIF4EBP1, WWTR1, RAB40B, NCAPH, MED8, PBXIP1, FAM178B, FAM117B, FAM184A, CCDC12, ULK1, MITF, ASXL3, SLC25A6, CNGB1, CXXC5, NAV2, CDKN1B, MGAT3, MTHFD2, ESRP1, CGN, NFE2L3, ZNF274, RNF10, HNRNPR, PPFIA3, MBNL3, DAZAP2, SMARCD1, ZBTB40, FOXN3, TRAF4, ZNF33B, WARS2, FDPS, SPIN4, CDT1, WNT7A, CA12, KANK4, BTBD7, PSRC1, VAV3, TPI1, SELENOI, TGIF2, SINHCAF, TMEM39B, CECR2, ARHGAP19, PARPBP, PCBP1, LOC728743, KRT19, YARS1, DCP2, IRF2BP2, TET3, RBBP8NL, RGS16, UCK2, PITPNC1, DMAC2, CCNG1, THOC6, ECI2, SYMPK, NEURL3, LRRC8E, STC2, PTCH1, DCTN6, CHD6, TRMT10A, TMEM69, SH3BP2, RBM5, ZNF518A, ZNF511, FXR1, YPEL2, GSTZ1, KAT2B, TLE1, RAB20, PUM2, PNRC1, SLC2A3, COMMD9, KCTD7, CNOT7, MID1, ACLY, ARHGAP11A, NBN, PLK1, AEBP2, AURKA, ZNF217, TBL1XR1, SNX5, HCFC1, AHDC1, DBN1, EPN3, PCDHA11, ATF7IP, WNT3, SPOP, CENPF, FZD5, NXPH3, AKT1S1, TCAF1, EEF1A1, TNFSF10, EIF3A, KRIT1, ACTR6, LAYN, PIK3CD, RNF220, FAM13A, SETDB1, FABP7, EGLN3, NET1, STON1, SFMBT1, TET2, BNIP3, ECSIT, ATXN7L3B, ST6GAL1, PKHD1, RBL1, BROX, BUB1B, STAG2, ULBP1, HEY1, PGLS, EIF4B, B3GNT2, CNOT1, TRIM71, TOP2A, PLCXD1, GNE, G2E3, FTH1, PRC1, PPP1R3D, KRAS, RBM12B, GSDME, ALKBH8, CCDC174, SRRM3, ITGB4, GATA6, MYOD1, TP63, JARID2, GPD1L, ERVW-1, HNRNPA3, JDP2, RAB3GAP1, IKZF2, LAMTOR4, PPP1CC, DNMT3A, PHF23, INSIG2, QKI, CNOT8, CTH, MAGEF1, DELE1, PEG3, SH3GL3, THG1L, MID1IP1, ANP32B, ACTMAP, SLC2A4, SHISA5, GARS1, CHMP1B, PTBP1, MRE11, SYS1, PRMT2, CLIC1, CHTOP, SP3, CREBZF, CDCA4, SMC3, GMEB2, LETMD1, RPUSD4, TMEM18, DTX4, PHF6, USP13, CD24, HK2, RIF1, SLC38A2, CHRAC1, SLC38A1, SLCO1A2, CDC25C, FADS1, KCNE3, CTDSP1, SHPRH, DCAF1, ARPP19, BMF, PEG10, JADE2, FCHO1, SLC6A9, MSX2, PITX1, HNRNPA0, NPEPPS, MARF1, TRIM33, ARSK, TBC1D17, AZIN1, SLC43A1, PITX2, ZNF334, ZBED6, NASP, MRPL48, TJP3, SP1, TRIM2, DAB2, RXRB, CRB3, CDC27, PRR36, FBRS, SOX4, NLRP7, PPP6R3, VLDLR, SMTNL2, SCN8A, IGBP1, GOLPH3, PRPF38B, KLF3, SLC16A4, SLC7A2, EEF2, CCR7, ZFHX3, SLC7A11, PMP22, TARS1, FIGNL2, POP7, ZC3H12B, BCL9, SEMA6A, CACNA1I, HNRNPA1, ARMCX2, ASXL1, HEMK2, ARHGAP18, SMAGP, ZNF587B, SETD5, DOK4, MEX3C, RASGRP2, SLC1A5, WEE1, HNRNPA2B1, STRN, PTBP3, CCDC120, HNRNPF, PHLDB2, TBL2, ST3GAL1, TESMIN, PDE4D, BCAT1, CAV1, KLF15, STARD4, CAAP1, TFAP2C, SLC29A2, RAB25, PHACTR1, SNRPA, CCNA2, C6orf62, SRSF1, ZNF385A, BNIP2, ZNF692, ARAF, FSTL3, SPTLC3, RGL1, ST3GAL5, TLE3, ATF2, PRSS8, MYADM, SLC2A14, EGLN1, RNASEH2C, PLIN2, DHCR7, JMY, NUBP1, PPFIBP2, RBM7, METTL4, IPO7, SERINC3, KDM3B, TPX2, MVK, SAYSD1, MARS1, TMCC3, MMAB, HMGCS1, LSM11, CCNI, KLHL9, HAX1, PRUNE1, MIDEAS, PMPCB, RABL3, CLEC7A, SASS6, DENND4A, NOP53, HMGCR, APEX1, RNF113A, ETAA1, PSIP1, CHD1, MARCKS, TMEM97, ZNF84, DCUN1D5, AP5S1, INAVA, DDX6, MSL3, SNX9, AIP, CAMLG, SNX18, SMIM7, PGK1, GAS2L3, UBE2C, RNF26, ATF7, GAS1, RETREG2, MCM3, PIGC, GPX8, HPDL, HNRNPD, SGCE, KRT8, MXI1, WIPF2, RNF181, DLX3, NCOA4, HAUS8, NRIP1, MRPL54, KIF20A, MET, MIS18BP1, WDSUB1, NDRG3, RAD21, TCP11L2, MSL2, TMDD1, KLHL24, PNRC2, DSP, SFT2D2, BRWD1, ADM2, NOB1, COQ7, DPPA3, ZNF322, DAPK1, REPIN1, SNX12, SMC4, PDE4DIP, DPF3, ARHGEF39, CNPY4, CYP2S1, FAXDC2, APBB1IP, ZFP62, RFX1, NBR1, YPEL5, LIN28A, SH2B2, KIF3C, CBLB, CLIC3, MMP11, RAB3D, FDFT1, DHX40, STC1, GRM4, NFKBIL1, SSBP3, ASNS, ATP6V1G2, SMPDL3A, CORO2A, BMP4, IL17RD, NFATC2, HSPA13, DEPDC1, XPOT, CKAP2L, TCF7L2, RSL24D1, ZNF608, RHPN2, XBP1, DCAF7, SHMT1, EZR, TMT1A
